Paper: PMC13632142 (part 7 of 7)
Source: Rummagene, which extracts columns of genes from supplementary tables. Genes are given as human symbols even where the study used another organism, and not in the table's order.

Column: 13073_2026_1711_MOESM3_ESM.xlsx-Nonmalignan_G0_vs_G0_persister-Original_G0_signature
Genes (24): CALCOCO1 TXNIP ZFYVE1 CYB5R1 CD63 SERINC1 RGS2 CFLAR DMXL1 PTTG1IP YPEL5 CST3 YPEL3 AZGP1 PCYOX1 EPS8L2 CLIP4 PSAP BLTP1 TMEM59 MR1 CDH13 GOLGA8B GSN

Column: 13073_2026_1711_MOESM3_ESM.xlsx-Nonmalignan_G0_vs_G0_persister-Unnamed_1
Genes (110): SART3 TMEM97 CCT5 HMGB1 UHRF1 EXOSC9 TRA2B HCFC1 MRPL4 SLC19A1 WBP11 CAD SRRM1 RAD23A TCOF1 RRP1 RBM14 DLAT SMARCB1 USP10 SF3B4 HSP90AB1 ALYREF MDC1 CPSF6 SF3B2 RRP1B ARHGDIA PRCC CHAMP1 SNRPA PARP1 PNN NPRL3 NCAPD2 NUP188 USP39 HADH HNRNPK KHSRP LARP1 LBR SLBP PA2G4 EWSR1 ILF3 DCTPP1 RNF138 MPHOSPH9 HSP90AA1 STMN1 HDGF GNL2 ANP32B CBX1 MRPL37 WDR76 NASP ARID1A POM121 CNOT9 GPS1 SGTA PSIP1 HNRNPU SSRP1 MCMBP TEAD4 HMGA1 PTMA PTGES3 UBAP2L SMPD4 EIF4G1 PRPF19 PPRC1 GMPS MSH6 ILF2 SRSF3 SRSF1 ZNF142 RCC1 POM121C SFPQ PSMD3 NSD2 PROSER1 PTBP1 LRRC59 DEK CHCHD4 ETV4 RFC4 SCAF4 HNRNPM KPNB1 TOP1 NUCKS1 KIF22 DNMT1 DUT USP22 DDX39A PRRC2A SKA3 TCERG1 SMC4 RBBP7 DIS3L

Column: 13073_2026_1711_MOESM3_ESM.xlsx-Nonmalignan_G0_vs_G0_persister-Tumour-specific_G0_persister-like_signature
Genes (148): COXFA4L3 VSIG2 OSR2 IFI6 NGFR TNNC1 LCTL PTPRZ1 LAMC2 PDZK1IP1 TMEM47 MUC20 SDCBP2 CST6 ATP6V1B1 PRR15L SORBS2 CXCL3 DDX60L SPNS2 PPBP SLPI TTC9 XAF1 COL16A1 SAA2 CCL2 CYP1B1 IFI27 RARRES2 SPINK1 HLA-B MAF MOXD1 HERC6 GSTK1 PSCA HLA-DQA2 CDH19 TAC1 IFIT1 HLA-DPB1 IFI44L DRAM1 MUC16 FOSB POF1B XAGE2 SEMA5A C1orf116 HPGD RGL1 COL5A2 C6orf132 IFI44 MT1E CD24 H2AC6 AMN MMP7 CXCL16 HLA-DRB1 GLIS3 DEGS2 NREP OLFML2A FRK UBD CRYAB SLITRK6 RHOU CLEC7A CHST15 MYLK HLA-DQA1 IGFBP3 PAQR7 NOXO1 TFPI2 SLC40A1 KCNS3 CD82 ALOX5 HES2 RARRES1 PHGR1 NEURL3 TRIM31 MAB21L4 TSPAN8 RETREG1 ALDH1A1 IL32 STXBP6 LCN2 GABBR2 FAM3D INHA CRYGS KRT16 DAPP1 HLA-A PMP22 RND1 ASCL2 UPK3A ANGPTL7 TNFSF10 LGALS2 BPGM ATF3 EPSTI1 CXCL14 UPK3B NTN4 ARHGAP24 ELF3 COL8A1 JUN BIRC3 RGCC PDLIM1 PTN NECTIN4 HLA-DRB5 DUSP1 KLK5 H2BC5 FOS ALPP ID3 SAA1 LOXL3 CCN1 TACSTD2 IFIT2 WNT4 CLIC3 SMIM22 SCD5 LYPD6B OLR1 CXCL10 NFKBIA APOL1 TCEA3 CTSS ARRB1

Column: 13073_2026_1711_MOESM3_ESM.xlsx-Nonmalignan_G0_vs_G0_persister-Unnamed_4
Genes (108): DUSP4 PRAME KIF14 DTL BIRC5 TBX2 ST3GAL5 ETV5 HMMR DUSP6 NEFL BUB1 RAB3A CENPF SLC5A3 TMEM98 ESCO2 SH2B3 NEK2 NCAPG SERPINF1 TRPM1 ST3GAL6 IL13RA2 CNIH3 F2R BUB1B PRR11 RGS17 CDK1 TOP2A LRRC17 DLX1 CDKN3 SLC20A1 CCDC88A MLANA PBK FRMD4A IGFBP2 PCOLCE BIRC7 HMGA2 NTS MAGEB2 RAB38 GMPR SNCA HAPLN1 TFF3 DLX2 H2BC3 PTTG1 ENO2 STC1 ANLN TPX2 PLN CENPA GTSE1 LGALS1 TRIB2 STMN3 CAPN3 PEG10 ETV4 SCG2 TOX2 CDCA2 PARVB PGF HJURP RGS5 AURKA CEP55 FOSL1 SLC45A2 CTAG2 PRC1 PLEKHH2 SPRY4 THBS2 SYTL5 PLK1 INPP5F NES ASPM TESC IGFBP5 CPQ LONRF2 NCAPH DLGAP5 BAALC MT-ATP8 CTHRC1 MCM10 PMEL ETV1 NUF2 TNC DEPDC1 GYPC APOE C6orf141 APOC1 TROAP VGF

Column: 13073_2026_1711_MOESM4_ESM.xlsx-Hotspot_Module_Genes_Cycling-Gene
Genes (399): KCNK15 MT-ND3 CALM2 RPL13A RPL23A ARPC5 SUSD3 BTG3 NAT1 TMSB4X RPL37A ERBB2 RPL28 PREX1 APOC1 NUCKS1 TUBA1C ANXA2 PLAAT3 SCGB1D2 SIX3 DYNLL1 SAT1 RPL35 GATA3 CARHSP1 PPIA TYMS ATP1B3 FTH1 CTNNB1 PTN CDKN3 PI15 HMGB1 ITPRID2 MT-CO3 TMEM238 CRIP1 MT-ATP6 ATP5ME SMIM22 CALD1 H2AJ FAU CCT5 RPS24 TEX30 RAC1 RPL41 DKK3 RPL29 RHOBTB3 ATP5F1E AGR3 RPL14 GLUL METRN RPL32 CDC20 UBE2T NFKBIA ECM1 CDCA3 SMC4 RPSA ANP32B PTMA RPL5 TCIM TFDP1 CST3 CENPM CSTB CNN1 COMP CENPF CST2 TMBIM4 RPL12 TMEM64 MUCL1 SERPINB5 PSIP1 POLR2L CXCL14 ICAM1 PBX1 IFITM1 TPX2 TRPA1 TIMP1 CDK1 ATP5MC3 SNORC TACSTD2 NPC2 PARD6B H2AZ2 BMPR1B TSTD1 RPL23 RPS28 IL17B GRIA2 JUN RPS4X LTBP2 CDKN2A PPDPF PLAT LAMP1 RPS21 PABPC1 FGF10 GADD45A ZWINT MT-ND4 MSI2 SPARCL1 PGR OXTR ZFP36L2 TUBA1B MT-ND1 NACA GIPC1 RHOB MIF ISG15 RPS11 SACK1D RPS15 FABP3 A2M GGCT RPS9 AGR2 ASAH1 TESC RPS27A CHPT1 CCNI RPL34 H3-3A RPL36 RPS25 COPS9 TUBA3D SLC39A6 RPL18 RPL27 OAZ1 RPL10A SYT8 PPA1 PMAIP1 S100P TBC1D9 RPS13 FDCSP DEGS2 ECRG4 SNRPG NME3 SEC61B S100A11 CIB1 CKS1B GPX4 JUND GJA1 IGFBP5 EEF1B2 RPS12 KRT19 RPL8 GFRA1 NICOL1 PLS3 RPL35A CXCL13 BHLHE41 COX6C RNASEH2C PCLAF KCNE4 ASCL1 SLITRK6 STMN1 ELOB RPS7 UQCR11 ZG16B KCNJ3 RPL39L CCNB2 RHEB COXFA4L2 SRP14 AZGP1 PDZK1IP1 AR TNFAIP6 S100A14 TUBB SERBP1 KRTCAP2 ID1 MT2A FN1 KRT8 EVL ATP5MC2 HINT1 COX6A1 MT1E RPL19 CLIC6 H2AZ1 SLC40A1 EIF3L ATAD2 SKP1 MAFB CEBPB CA12 PRSS23 STARD10 DST CRISP3 TCEAL3 CLDN4 MYH11 NUSAP1 ASF1B NOP53 SLC7A2 MAGED2 LSR RAMP1 RPS17 RPL24 MT-CYB RPLP0 C1S TPRG1 HNRNPA2B1 IFI27 FASN TAGLN2 RPS8 NDP COXFA4 PSMB2 CFL1 S100A2 COL17A1 HMGN2 VDAC2 KRT17 UGDH TTYH1 MYL12A ADIRF GSTM3 BST2 KRT18 SPC25 UBE2C RPL11 SNRPD1 HSPA1B MYL9 MT-CO2 CCNB1 ARL6IP1 FOSB RHOV KLF6 MYLK RPS3 RPL30 IFITM3 SLC25A5 BIRC5 NR4A1 DNAJB1 SH3KBP1 RPL6 GSTP1 RPL13 PSMA7 HSPB1 SCGB2A2 MT1H KRT15 RBMS3 IL6ST SLPI RPL9 TCEAL1 CDCA8 GGH SERPINF1 KRT6A DUT KRT6B VSTM2A EEF2 IFT25 RPL7 RPS19 PKIB GAMT CAV1 APOE TSHZ2 NNMT IDH2 EEF1D GAS6 RPS6 PTTG1 RPL7A RPS14 MAGOH SMIM14 RPS27L PRDX1 MT-ND2 MRPS30 YBX3 HNRNPH1 STC2 MCL1 CTSK RPL37 EEF1A1 ELF3 RPL3 RPL26 EEF1A2 SPARC RPS23 MS4A7 XBP1 RPL21 RPS5 RPS26 IFI6 GRP TPI1 ZNF385D IFITM2 CST5 TK1 HMGB2 CCDC74A TP63 ELOVL5 PKM ACTA2 EGR1 GADD45G CLEC3A MYEOV SNRPA1 LGALS3 TCEAL4 H4C3 MMP10 SERF2 RPS16 CLDN11 DDIT4 RPS27 S100A13 TPM2 CHI3L2 TRPS1 CPB1 RPL18A GAPDH SDR16C5 BTF3 TAGLN MT-CO1 RPL38 ESR1 CIRBP DMKN WFDC2 ZFP36 FOS THY1 GADD45B CKS2 RANBP1

Column: 13073_2026_1711_MOESM5_ESM.xlsx-NicheNet-G0_cells
Genes (37): LAMA4 TIMP3 CD7 TGFB1 GPC3 S100A4 CD99 AREG OSM CD44 CXCL12 CD6 FGF7 JAM2 LIF ANGPTL2 IFITM1 TNF NECTIN2 PSEN1 ADAM17 CCL5 IFNG TIGIT GRN ADAM12 BACE2 ADAM15 ANGPTL4 S100B IGF1 COL8A1 HBEGF HLA-DRB1 TNFSF12 TNC MMP9
